Gene lists read by software from the paper's tables and supplementary files (Rummagene). Names were converted to human gene symbols, whatever the organism studied; row order is not kept.

Genes (1750): DNMT1, IFT57, ABI2, PNMA2, WWTR1, CCDC34, SEPTIN11, BTG3, MRPS25, ZNF532, SLC5A3, PUS7, GJC1, PLXNA4, HDAC1, MATN2, GAMT, NXT1, PSD3, NUDT4, ZNF121, RAB3GAP2, CTNNAL1, EFEMP2, PHGDH, TMEM167A, SSPN, COL6A2, ETV1, SCFD2, RFK, MPST, EPDR1, CLDN12, PCDH1, BPGM, RSPRY1, HMGN1, POLR2J, RRM1, TPM1, PDAP1, SETD2, TUBA1C, MSH6, GATAD1, RFC2, PAICS, MSI2, LYPLA1, C1R, DYNLT1, RGS3, DHX15, UNG, PHB2, BOD1, EXTL3, FERMT2, GGCT, MRPL1, CHCHD3, B3GALNT1, FJX1, MAGI1, NAV2, SYNC, SMC4, STC1, BRD9, DNPEP, USP11, DPP6, DDAH1, DPYSL3, IFT43, HDDC2, F2R, MTX3, ZDHHC9, CSKMT, MRPL15, GPN1, DIAPH1, ITGA6, ADAM12, RTF1, COPRS, TCF4, DNPH1, PCSK1N, AIMP2, PLCD3, MAP7D3, MTSS2, MPDZ, BACE2, ADGRL3, BYSL, SLC35B4, NOB1, FAM3C, DCLK1, POLDIP2, CEP89, MAPK12, DDX39A, LHFPL6, IMPACT, BAP1, XTBD1, CSTF3, CMSS1, PTBP1, MAGOH, MRPS21, TLE1, MAP3K4, C1QBP, FARSA, RTRAF, GNG11, TMEM43, CDK4, CCDC137, TIMP3, MMP16, LAMC1, SPARCL1, ZNF260, COX11, NEK6, H2AZ2, OSBPL6, SYNCRIP, SLC35F1, CXCL14, COA6, PPAT, ELP5, TUBB4B, TIA1, SRSF9, MRPS18A, TXNL1, VARS1, UROD, HILPDA, NCLN, PGGT1B, AP1M1, HEATR1, TMEM54, UBE2G2, MTPN, BPTF, MGST1, ORAI2, HNRNPUL1, FAT1, MEIS3, PGAP1, PDGFA, APBA2, MRPL39, ANKIB1, SNRNP40, WDR75, HYCC1, VOPP1, PLOD1, HIKESHI, CLCF1, LRRC75A, IPO9, SDC1, GNPNAT1, FASTKD4, LSM2, SNX13, POLD3, SNRNP70, CHPF, DNAAF5, BMERB1, MKLN1, LIG1, MT-ND2, YBX3, NMD3, BIRC5, POLR2H, BDP1, S1PR3, CDC16, NUP155, NTHL1, PUM3, CXXC5, SMCHD1, KRR1, PTPRF, SMIM19, SMIM10L1, PRCC, KIFAP3, PPP1R15B, SMARCC1, SYNE2, NPM3, CD151, TRAF3IP2, UQCRFS1, PRKAR2A, CKAP4, NF2, TMEM132A, CLIP1, CSNK1A1, CHPF2, GRWD1, SDC3, DDX18, CUL1, NSD2, ZNF326, TOP2B, NT5DC2, TOMM40, DUSP12, PUS7L, DDX49, RARS1, SENP6, PLOD2, ITPA, KANK1, TIPARP, CCT7, GLDC, MAN1C1, ZNF302, TMED3, GTF3C6, ARMC6, ANXA1, NOC3L, PTMS, TSPAN6, SMARCB1, NOP2, CZIB, HIP1, PCMTD2, SNRNP200, C8orf33, SDHA, ZNF621, KCNMA1, MOB4, GAR1, CARHSP1, MAGOHB, MCM6, ELK3, ATF7IP, PBX1, DNAJC2, NUDT3, AIRIM, EXOSC2, NIPSNAP1, TOMM34, UBTF, RBM6, DENR, PDCD5, GLIS3, COQ9, PTPN12, TMX4, LMO4, MT-CYB, BAD, NDUFAF2, TLK1, SUZ12, ASNS, PTGR1, HSPBP1, CHERP, PFKM, GOPC, MT3, CCT2, DYNC2I1, ARFGEF1, GNL3L, AGK, FKBP14, PDLIM3, EFTUD2, RBBP8, GPS1, VBP1, ZHX1, DRAXIN, GSPT2, ARF4, DZIP1, SFXN1, AHNAK, MLST8, METTL2B, AEBP2, ZFTRAF1, CDC42EP4, TRMT1, RP9, ARSJ, KRABD1, NUP107, GRIA2, LSM14A, UBE2S, CLNS1A, LAMB2, ECI2, KIF1C, FASTK, PIN1, PDCD6, IL6, CNPY4, MORN2, RIMKLB, OLA1, ARPC1A, PXN, SLC16A2, CHID1, GPX8, CCDC14, RAB13, MSRA, CNOT7, AURKAIP1, NDUFV1, RBP1, CETN2, RNF216, MRPS7, CPSF1, CHD9, LAYN, KARS1, THOC7, POM121C, FIP1L1, CASK, CYFIP2, ZNF580, NIBAN1, NKIRAS2, GSK3B, CHCHD6, PCBP4, DUT, NPDC1, BUD23, YAP1, CALD1, EIF3G, LMAN1, PFDN4, GEMIN5, PPA2, PDLIM2, ATIC, UBE2E3, SERPINH1, UAP1, DFFA, ARHGEF26, MZT2B, AP3D1, ZKSCAN1, LARS1, SMARCC2, HAT1, SRD5A1, DLD, TIMM44, NLGN4X, TMEM106B, MSH2, WDR5, TMEM209, AMOTL1, TSLIG3B, CCDC167, RABEPK, LIMA1, ERI3, SNRNP25, TSEN34, CAPRIN2, ABHD11, ZSCAN18, TCEAL1, SF3B3, RPP40, MAP2K2, ZBTB35, ATP5MC1, GTF2I, FUBP1, UBE2J2, CD24, EXOSC7, TCEAL5, C5orf24, FZD3, DCAF7, IL11, RRP9, ACTN1, COQ4, BMPR2, SORBS1, ATAD2, CKAP2, ANGPTL4, GRB10, MRPS34, METTL5, METTL8, WDR82, SMARCA4, RO60, C1S, TXNRD1, MCRIP1, DTX3, RND2, ALKBH2, PRMT1, NOL10, FAM216A, FASN, TOMM22, ADISSP, CEP78, DPH7, SRP9, LSM3, CAPRIN1, IMMP1L, STARD7, PGLS, SLC1A3, NOTCH1, RGMA, EMC1, DDX1, TBC1D1, ANTXR1, POLR1G, TBL1XR1, PRDX6, TOP1, TRUB2, MED13L, SLC6A9, CCDC136, ATRAID, IQCB1, CRCP, EHBP1, TRIP6, NCKAP1, TMUB1, TNFRSF10B, KAT2A, INTS10, DAAM1, NT5E, HDGF, SHMT2, TPST1, SMAD5, LSM5, TUBB6, SRM, PRRC2B, DSEL, SCG3, MRPL36, TSC22D1, NNMT, NDUFAB1, PTPN11, CD276, KLHL23, ELP2, PHF14, LMO2, COA1, FSD1, SIVA1, RCC1, PSMG1, REPIN1, SUMF2, CADM4, CD320, TCTN1, OXCT1, DAXX, EIF2S3, MCM2, PSIP1, NNT, RIF1, SNRPF, LYPD1, ABL1, ABLIM1, SRGAP1, REV3L, EPRS1, MCC, CADM3, GJA1, HDAC7, HMBS, STOML2, ACP1, POLR2J3, C14orf132, PURB, CAMSAP2, SMAD1, MCAM, MT-ND6, EFEMP1, SNCAIP, CALU, CDK5RAP3, SMIM30, ZNF562, SAMD9L, TP53, DKK3, NOL11, CDK16, MT-ND1, MXRA7, KRT10, ANP32A, EMG1, PLAT, PITPNC1, PUF60, CHN1, POLR2E, CTPS1, GPC1, ALYREF, HMGB3, HS2ST1, ATXN10, PALMD, EHD2, DMAC1, SKA2, PLOD3, TAX1BP1, NIP7, PTCD3, GPM6A, MZT2A, DDX56, SERPINE2, PCSK1, SRPRB, NUP42, MSH3, CXCL5, MRPL3, RSF1, MRPS12, CENPU, NR2F1, USP22, PNMA1, MRM2, MT-ND5, KRIT1, IMMT, NCAN, NUP205, UTP4, PTK2, MCM4, RBFOX2, MEGF8, CIBAR1, TMEM263, MLLT11, LANCL2, INTS3, FAM120A, NUSAP1, NAE1, SCN3A, NUP88, JAG1, HDHD5, ATP2B4, TGFB3, TKT, SWI5, JAKMIP2, DYNC2I2, NCBP2AS2, BOLA3, EIF5A, ATAT1, MREG, NAV1, TMEM183A, ELN, KLHDC3, COL6A1, IFITM3, ARRDC4, SV2A, S100A13, APEX1, DCAF13, PLK2, CCND2, COMMD2, GADD45A, MYC, TCERG1, SNRPB, MOXD1, BMP7, GOSR1, OBSL1, PDZD11, ELAC2, LRRCC1, PNO1, URI1, REEP2, HDAC2, SPATS2, TIMM50, EXOSC4, SYNE1, SUGP2, PLXNA3, PCLAF, FLAD1, MRPL13, ATN1, LAGE3, LAMA4, MRPS27, IVD, IPO7, UQCRC1, MYG1, PXDN, RAI14, ADSL, RAE1, CROT, SOCS2, SHC1, CHPT1, RAD50, NDUFS8, XPO5, ZNF83, GLIPR1, GEMIN7, DPM3, CELF1, MBD3, PJA2, NRN1, MGLL, CPNE3, CHD7, TPX2, CDK14, TPR, ZNF544, PRDX2, PON2, SMYD3, UBE2T, GAL, DNAJC10, UBA5, C1orf21, RUVBL2, STMP1, LONP1, TLCD3A, CLPP, SESN3, MT1M, BLVRA, RIC8B, LYPLA2, EHMT2, EBNA1BP2, NASP, EZH2, NOP58, LOX, TRAP1, LSAMP, PRRX1, USP5, CCAR2, MAGED2, EXOSC5, FYN, CCT8, F3, ITGAV, NCBP2, MRPL47, MAD2L2, TUFM, MYH10, REXO2, MAP4, SORBS3, ALDH18A1, USP46, DNALI1, MRPS6, PRPF38A, POFUT1, NPAS3, EIF3B, MT-ND4L, DNAJA3, CDK5, AGT, CABIN1, GOLM1, TNPO2, WLS, TOPBP1, SSR2, AK4, SPAG1, BNIP1, PTPRS, CAMK2D, CARM1, CCNL2, UQCC3, PPP2R2B, BCS1L, PGM1, DHX9, C18orf21, ATP5F1D, CWC27, CPLANE1, ZNF148, SMC1A, CHST3, COA8, RDX, MCM3, WEE1, DDR1, BCL7C, UBE2N, RBM28, CSPP1, SEMA3E, AGGF1, SRPK1, GGH, SOS1, RRP36, UBAP2L, HNRNPA0, LETM1, CCT3, IFT81, CCT4, AIDA, AASDHPPT, TXN2, SLC25A36, C19orf12, MAN1A2, UPP1, INTS1, SLC35B1, CYC1, THOC2, PPM1G, RXYLT1, OSBPL3, PDLIM4, CAND1, LRRC47, SAMD1, ASPH, REXO4, FLNA, IGFBP2, DHX40, EFNB2, CDH11, TENT5A, DLGAP4, TMEM237, NOTCH2, MRPL37, SPOUT1, RPAP2, CRTAP, ZMYM4, KIF22, MYL6B, MAZ, FARP1, DCAKD, TMED4, PCNA, PRXL2A, CCT5, ZHX3, MRPL32, CLINT1, NR2F6, PRP4K, EDNRB, SLC39A3, WIZ, PPFIBP1, RDH10, TAGLN, PSMC2, UBE3A, LRRC59, GMPS, PKIG, VPS25, ATP6V0E2, USE1, P3H4, CAV1, FHL2, HSD17B10, APC, IGFBP6, TIMM22, FSTL1, PDLIM7, SMC2, DLG5, METTL26, NOL8, DDR2, NUP37, CHI3L2, NLGN2, MRPL11, MTLN, CRLS1, MICOS13, ILF3, IL1RAP, TCEAL9, POLR1F, NTRK2, TARS1, SOX9, MRPL21, TARDBP, NEDD1, AP1S2, GNB2, CSRP2, PRC1, MLF2, METTL9, RIOK1, MRPS35, APOO, FAAP20, PAIP1, ZNF827, NDUFS4, ELOVL6, TSC22D4, SSX2IP, TMX3, MLC1, MEST, IKBIP, PDGFC, PTOV1, MRPS26, DBF4, ANAPC7, RHEB, IMPDH1, LIFR, CASP2, USP14, GGPS1, BRD3OS, CLASP1, RUVBL1, TYMS, PNPT1, PTX3, U2SURP, IFRD2, DTYMK, MRPL19, ENC1, TGS1, SCO1, CRMP1, HSPA4L, PAWR, UQCRHL, FIBIN, EIF3E, NTN1, MSX1, UBA1, ALDH7A1, VCAN, DIRAS3, TNFAIP6, CHD4, ZNF146, NOL9, DDOST, LAMB1, SCRN1, GNG4, GNA11, HMGB2, RRP1B, GOLPH3, IQGAP2, URM1, PAXX, ARL2BP, DCBLD2, THBS1, THOP1, UBE2V2, RBM10, COPS6, RANBP1, HAUS6, SRPX, AKAP9, S100A16, PDPN, COL5A2, HDIP1, PEG3, FADS2, LUC7L3, FKBP9, UMPS, TIMM21, THBS2, TNFRSF12A, KDM5B, EIF2AK1, PBX3, ARHGEF12, MDFIC, AGO2, PRPF31, PHB1, COL22A1, SRP72, ENTR1, ID1, IP6K2, SPCS1, MICALL2, HOMER1, UBFD1, SSB, FNDC4, DPM2, GSTM3, KLHL42, P4HA2, DCTPP1, LRP8, EPCIP, ZFR, WDR12, SMG7, TNRC6A, WDR46, ZEB1, ITGA3, XPO1, PSRC1, GTF2H3, CRIM1, SPTBN1, RARRES2, SSRP1, IL32, LRRC8A, CPE, HOMER2, TASOR, NME4, ACLY, BSG, CAP2, MRPS2, SLC4A7, DNAL1, UBE2D4, BOP1, ADD2, HACD3, GPATCH4, GCSH, CHLSN, NAT14, PAK1IP1, TRIB2, DAG1, DCTD, FARSB, FHL1, LRPPRC, SF3A3, RAB3IP, CFAP36, THY1, DKC1, KLHL7, POLR1H, ANO6, AK6, TM4SF1, NDUFB5, TCEAL2, NONO, SDAD1, RASSF8, TSR1, IRS2, SERPINE1, DYNLT2B, TOP2A, TCIM, DDX42, RFXANK, PHAX, STK25, ATAD3A, UQCC5, FN1, BANF1, PCDHGC3, RSL1D1, AGPAT5, TRIM47, WASL, NDUFS1, RIOX2, AHCY, SLC27A5, IL33, PMS1, ZBTB20, ITGAE, SRRT, POLD2, ARB2A, DDX10, TRIM24, PSMG3, OCIAD2, NDUFAF6, PA2G4, PEMT, GFPT2, TUBG1, CCDC106, RAB27B, PLEKHJ1, RPAIN, CIAPIN1, TMT1B, RCC1L, HELLS, SNRPA1, PFN2, MCM7, TXNDC15, PCGF2, TMA16, GEMIN6, PSMB2, IARS1, SURF6, TRIM28, ENAH, PRKCI, COA4, PMS2, CDH2, NAA15, PTPN14, SMAD9, UBE2H, XRN2, TRIM56, B4GALNT1, KDELR1, BZW2, MRPL24, PPP1CC, NBN, FOXK1, ZNF462, ID4, EI24, DCUN1D5, PLCB1, NPNT, PPP2R1A, CCDC25, KNOP1, CAPZA2, NCS1, NUDCD1, SPEG, CCDC152, ECPAS, MT-CO1, CCDC59, NMB, SMARCD3, NFIX, B4GAT1, AQP4, PDHA1, ECSIT, ACADM, UTP14A, NAA10, PYGB, GYS1, NDUFS3, PLP2, CHL1, SLC1A5, GNL3, RND3, THYN1, RRP1, MT-ATP6, CKS1B, SUPT16H, PSMB7, ID3, MIB1, P4HTM, PDGFRA, EIF3M, DARS1, MCRS1, BID, RPA3, GBP1, SFSWAP, CSE1L, ANXA6, ARNT2, FGF2, POU3F2, SLC39A14, NME2, METRN, CA12, RGS4, SNRPE, TSPAN13, TXNDC17, INAFM1, KMT2C, SPARC, MRPL12, RBMX, FAS, NLN, PPP4R3B, NLRP1, SREK1, TCOF1, SPDL1, LSM4, CRIP2, COX20, ZC3HC1, HLTF, DNMT3A, ID2, ODC1, ANP32E, RFC4, NOP56, TFDP1, KIF9, NRP2, MAPKAP1, ZNF22, IQCE, MNAT1, NREP, KPNA4, SEMA3A, PNISR, WDR3, PRELID1, AP1S1, MCPH1, DNAJC11, CDK6, RALGPS2, PPP1R16A, PPIH, SULF1, FBXO17, ZFHX4, RBMX2, RBBP4, MANBAL, NGRN, NUDT1, CFI, SAE1, STK33, PDIA4, CMPK1, WWC1, ZNF428, TCAF1, PCNT, QSER1, CCDC28B, TRIAP1, PTGFRN, IDH2, EIF5AL1, SLC1A2, MYO10, PLEKHA4, CDC34, POLE3, NEIL2, GNG12, NKTR, FBXO22, POMGNT1, FKBP10, HNRNPAB, PODXL, CKS2, TNIK, EBPL, ERGIC3, RPRD1A, TAF6, MRPS15, TCF12, ELAVL1, RTL8A, TAF7, E2F3, ZNF770, IGFBP3, NOP16, STRAP, NRCAM, LRRN3, CASP8AP2, COL1A2, SRFBP1, CXCL3, ITGA2, WDR54, CPSF4, SIPA1L2, MRPL2, SAAL1, SH3GL1, MTIF2, MIS18A, SEC13, DOCK7, TAF1B, MAP9, NSMF, NUP85, NFIB, MRPL20, ILF2, ITM2C, CCL2, MAGEH1, PXYLP1, AP2M1, PARVA, NABP2, DCPS, RAD23A, TRAF4, KPNB1, ZDHHC4, MYBBP1A, PIGX, PFKP, MRPL4, EIF2AK2, SRSF10, COL7A1, SETD5, ZNF711, ABCF2, NTPCR, MRPL51, TUT4, STRN4, SLC2A4RG, CENPF, NBAS, LSM10, POLR1C, HEY1, GOLGA8A, MRPL50, GCN1, HAUS1, ROCK2, JAM2, MED24, QTRT1, SGCB, LARP4, LTBP3, CNPY2, MRPL17, LAPTM4B, PLCG1, SLC16A1, SLPI, KDM1A, CCZ1, PPP1R12A, OPA1, FLNC, SFXN5, CAMK2N1, DALRD3, TMEM205, LPP, TNC, KMT2A, STK17A, MAPK1IP1L, GNG2, PMPCB, FNBP1L, MRPL42, YAE1, HRH1, SACS, SFRP4, USP1, BICD1, FBXO21, RHOBTB3, IGFBP7, IER2, ELOF1, P3H2, NFIA, PLXNB2, ADGRG1, CDH6, RIC8A, SCRIB, POMGNT2, RCC2, ARL14EP, IFT22, DBN1, PCCB, PGM2, ZNF3, FAM174C, OLFM1, PRSS23, KHSRP, SEC61A1, CERS6, PWP1, IL13RA2, SSBP4, KIF21A, DHX30, TMEM248, GBP3, NAA25, MRPS33, PPP5C, PDLIM5, SOX11, SCRG1, ACACA, GATD3, ARL4A, CCN1, MRPS11, SNRPA, PPP1CB, EEA1, NDUFA7, GTF3A, LIF, MRC2, RPF2, PRKRIP1, RINT1, PPP2R5E, TMEM147, MT-ATP8, ADAMTS1, NR2C2AP, HNRNPR, PRKDC, TRIM37, CDCA7L, PALLD, PAM, NOM1, PAXBP1, MIX23, SUCO, ITGB8, RFC5, WDR43, SIGMAR1, CAV2, POLRMT, TMPO, ALG3, MOCS2, RNASEH2A, CMBL, TRMU, PDZRN3, CBR3, EIF4G1, KLHDC10, ARF5, VCAM1, PDP1, GPI, RAMP1, ITGB3BP, POP7, TMEM97, PTPA, IFI27L1, UHRF1, EIF4EBP1, POU3F3, AEBP1, ZNF593, ANAPC13, GOLIM4, GART, ZNF880, DOK5, SEC14L2, HSPB8, S100A2, TERF1, TIMCC, BIRC2, DHFR, IPO5, WDR18, MLLT1, ODF2, NT5C3B, CAPN5, VEGFA, SLC16A9, ECE1, ITGA7, PCOLCE2, POLR2I, TCF3, URB1, GLT8D1, VGLL4, WDR36, CS, SLC35F2, RCAN1, MTHFD1, SRSF1, CCZ1B, NTMT1, TAGLN3, TSPAN3, EGFR, DAPK3, PDCD2, DHX33, NDUFV3, NDUFS7, DCLK2, SLC22A17, NSA2, MALSU1, NOC2L, SLC35G2, SHISA5, MT-ND3, PYCR1, SCG2, TCP1, COPS8, NRSN2, SMC6, CYP1B1, POLR3D, CCDC80, XPO7, RRP15, ANKRD17, DHX36, HSPB6, USP10, DENND2B, SLC2A1, DESI2, COPS3, BRIX1, SNRPN, TNPO1, TTYH1, GPC6, CXCL2, R3HCC1, TCEA2, MID1, UTP20, ARL16, NDUFS6, PPP2CB, MYEF2, NDUFAF8, SND1, IDH3B, TMEM161A, CEP290, NUBP2, FKTN, OSMR, LRRC42, TRIO, TLE5, DMTF1, KIAA1191, FAM162A, GTF3C4, COL11A1, YEATS4, B4GALT3, PGM2L1, PNN, RGMB, MRTO4, SMC5, BMAL2, SCARA3, SELENON, PPIL1, DPCD, CLUH, NSD3, BEND6, DNER, F12, UBA2, MRPL33, CAPN2, PTHLH, PRDX4, PSMD2, NUDCD3, RNF19A, NIFK, MRPS30, MAGED1, TFDP2, XPOT, TRMT11, BAZ1B, EEF2KMT, KIF2C, MDK, ISOC2, PARP1, PRMT5, TSLIG3C, VCL, PMEPA1, NT5C3A, PLXNB1, TMEM45A, SLC5A6, MPZL1, SEZ6L2, B4GALT2, MRPL58, MFF, C6orf141, TRIM9, TMEM106C, TRMT10C, BCAR1, TIMELESS, G3BP1, HOPX, ZNF608, TMEM9, FKBP4, STMN3, LUC7L2, ING5, DUSP6, TUG1, REC8, ZNF91, CFAP97, BRAT1, CNN3, MAGEF1, CYREN, NELFCD, LYRM4, RSBN1L, MPLKIP, CBX5, PYURF, HES1, TEAD1, ASCC3, ABCA3, ADNP, NAT10, ASS1, HAS2, LNPK, SLC44A2, INTS11, DTNA, SMARCD1, VCF2, PPP1R14B, LRRC41, TNPO3, CTNND2, IRF2BPL, FDPS, SMARCA1, GSPT1, VPS13A, EIF1AX, POLR1E, ACBD6, ATP1B2, ADH5, GMNN, BAALC, METTL2A, CHD1, BLMH, NIT2, LAS1L, IMPDH2, MRPL9, PRAF2, RCN2, ATRX, ZMAT3, SLC38A1, MEX3A, R3HDM1, CCDC124, YKT6, PIAS2, PHF6, UBE2M, POLR3H, SEMA5A, CADPS, SEPTIN9, EIF2S1, GFUS, RFX4, TMEM158, ZC3H15, HEPACAM, RCN1, VEZF1, SLC39A10, CEP41, SMS, IMP4
Column: ADVS-12-2406624-s002.xlsx-Table_S2-Unnamed_17

Genes (193): KCND2, LRATD2, GADD45GIP1, SMIM45, MSI2, FEZ1, MTHFD2, PRICKLE2, TMEM132A, DGCR6, NTRK2, EMC4, SERPINE2, TNS1, ZBTB16, SOX2, TSC22D1, MXI1, KCNH7, MT3, NOG, BCR, CA12, VAT1L, KITLG, PCSK1N, LYPD1, ST6GAL2, ALDOC, SNCAIP, PDE8B, SEC14L2, SYT11, DISP2, EFEMP1, LUZP2, LCAT, PSD2, ACSL6, HEPN1, RFX4, DARS1, NEUROD1, SLC22A5, PCSK2, APP, NES, VXN, CNN3, EFR3B, FXYD7, ABCC8, HEPACAM, EGFR, TRIM9, PPP2R1A, DKK3, GPRC5B, TSPAN7, RHBDL1, CDH11, NAV1, NHSL1, TMEM255A, GPR75, SPARCL1, NRSN1, MATN2, LRIG1, LRP4, FIBIN, PRRT2, DGKG, SLC4A4, TLK1, SDC3, CRTAC1, CACHD1, L1CAM, SPOCK2, WBP2, GLUD1, SCN3B, MASP1, LRRTM2, TRIM47, DDAH1, S100B, AKR1C3, CHST9, KIF21A, PON2, PTN, TUBB2B, GRAMD2B, SLC25A18, NDRG2, ID4, KLHL25, RAMP1, PMP2, SLC1A2, RGMA, EDNRB, PEG10, CPE, PYGB, SPON1, ATP1B2, CDS2, TMEM100, GPC6, MMD2, CLU, MLC1, KCNIP2, PLPPR4, TXNIP, ID1, POU3F2, TAF7, GAREM2, CDC42EP4, PDZD4, DOK5, MN1, ZMAT3, SCG3, PTK7, LRRC8A, ANKFN1, CXXC5, TMEM94, ALDH7A1, LIFR, CBS, HAPLN1, TSPYL2, DCAF5, FHL1, HEY1, SEMA6A, PTPRT, TUBB2A, ZBTB18, KCNJ16, SCARA3, TRIM67, SLC17A8, S100A16, GRIA1, TNIK, CHCHD2, SCG2, FAM181B, BBS2, PEA15, TMEM108, PCDH10, ACHE, ARHGEF17, DTNA, PLXNA4, ADAMTS5, TBPL1, PEX19, CNR1, LRP1B, TSPAN12, CHRDL1, SPARC, KCNIP1, ARHGAP31, CDIP1, NTM, SYBU, BBOX1, TCF4, IGDCC4, TMEM151B, DPF3, DCLK2, NFIB, DISP3, LY6H, NKAIN3, SOX9, VGLL4, TIMP3, ATP13A4, ADCYAP1R1, GABRB1, ARHGEF26
Column: ADVS-12-2406624-s002.xlsx-Table_S2-Unnamed_18

Genes (1519): ALDH1B1, ARHGEF26, URGCP, RGMA, POR, BMP2, PSMG1, TMEM9B, PRMT3, RAD23A, RSRP1, POT1, VPS52, TFR2, ADORA1, FAM120C, BOLA3, MAGED2, CORO2B, GPC4, SHISA4, SEZ6, ABHD5, SLC38A3, WWOX, TIMP1, ST3GAL3, AGK, AGPAT1, PYCR1, FSTL1, ITPRID2, UNC50, ASL, PAXX, RND3, HMBOX1, MRPS17, METTL3, PHC3, REPS1, SEMA3A, ARHGEF17, ZNF148, ZNF395, S100A13, EIF2B4, DEGS1, SPARCL1, PPP1R35, FGFRL1, NAV2, KEAP1, DPF2, TRRAP, SLC25A22, PKD1, C8orf82, RPUSD3, TUBA4A, NFASC, SLC6A11, ERBB2, JMJD8, MFGE8, VPS50, IFI44L, PEX10, YKT6, COL5A2, SLC44A3, ISCA2, DPF3, LTBP1, ZNF800, FJX1, PIGT, TPD52L1, DAAM1, SERPING1, SAR1B, C8orf33, PVR, DCTPP1, SMAD2, PRUNE1, NEK6, TNS2, EMP3, TRMT5, SERPINA3, DBX2, CCDC184, HGF, RABEPK, B4GALT2, ATR, TNFAIP6, ORC5, PAMR1, OGFOD1, CRIP2, SPOUT1, AGTRAP, EPDR1, FLNC, ZNF408, WDR24, SCARA3, OCIAD2, AHCYL2, IGFBP6, PRCC, IFT54, PTMS, CXCL14, TRIM56, FAM184A, NUTF2, SPOCK2, BGN, RMND1, NEIL2, MREG, TPGS1, ELP3, NAA10, TMEM158, MSX1, SPOCD1, PLXNB3, TM9SF1, EFEMP1, IL32, PEA15, ACSS3, GPR158, LSM14A, FAAP20, ALKBH3, VRK3, DST, ATG9A, RRAS, CSRP2, GPKOW, ANGPT1, TIMCC, HSPA2, HARS1, CCN2, ZFTRAF1, PCYT2, PDPN, CDKN2B, TMX2, NUDCD3, ZNF880, ADCYAP1R1, RPAP1, ADCY2, EHD2, H1-2, S100A10, PPP1R16A, SMAD1, SPPL2B, HMOX2, ARHGAP29, TMEM115, MRAS, CSF1, VGLL4, RHBDD3, YIPF4, C19orf25, EXOSC4, GRIA1, AHDC1, TRIP6, CDC23, VTA1, DEAF1, EIF2B3, PDLIM4, COPZ2, PXDN, PUM3, NARS1, MAST4, INTS3, SLC4A1AP, CD44, RDH14, CHST10, TMEM18, TTC9C, SEMA4B, TMEM161A, MRPL4, LAMC1, TUBB2A, C14orf119, OSGIN2, MAPKAP1, LAMB2, ZNF558, LIFR, C19orf12, UTP4, SPRY4, PABPC1L, DENND2B, TAF6L, TOR1B, PBXIP1, SHARPIN, MT2A, LANCL2, COLQ, AK2, ASPHD1, NOL6, PARP3, COG8, MPG, CAV1, MAPKAPK5, RDH5, C6orf141, BZW2, TKFC, TOMM40, OGDH, USP5, ASAP3, PAK1IP1, ZNF428, DISP2, DKK3, TMEM54, SPTBN4, CRAT, TACO1, CCDC25, ZNF576, SEZ6L2, NOB1, FUBP3, CRIPT, ZNF706, SLC4A4, CLBA1, FBXO32, AR, ZNF610, PINK1, SAMD9L, ITGA3, CX3CL1, SLC39A14, BLVRB, PSMB9, SEC14L2, ZNF26, REPIN1, TUSC1, LOXL1, DCHS1, POLRMT, FBN1, IL17RC, ABCA3, PLAAT4, ZC3H14, FIBIN, CHST6, KLC1, AGFG2, LOX, CHTF8, YAP1, RHBDF1, SCRIB, IGSF11, TNS1, FRMD6, TNPO3, RHOJ, YTHDF1, FAM32A, TRAPPC5, SPTBN1, PPFIBP1, TSPAN5, C14orf132, NDP, MYBPC1, TP53RK, NOL3, VPS4A, NR2F2, MLC1, COL4A1, NRSN2, PGRMC1, IDH3B, GAP43, LARP4, C1QTNF3, SGCE, PTRH1, PPOX, TUBB4B, KCNN4, POLR1E, ACP6, TEAD1, FHIP1B, ARHGEF3, MLST8, SLC13A3, KLF9, THOP1, ZNF226, TMEM209, PCDH9, INTS15, PRPF6, HRAS, TPD52, C1orf198, TSLIG3C, C6orf120, FKBP10, GTF2IRD1, DPY19L1, RDH10, PCDHB8, STK17A, LRRC41, SEC22C, MRPS23, GMPPA, TMEM205, MED10, ELAVL1, NPDC1, CDK5, NECAB3, COG4, SLC2A4RG, ANTXR2, TMEM47, ARMC6, PITPNC1, C1RL, PEX19, DMRTA2, SLC44A2, PHF19, TAF6, OBSL1, PCNP, APOL2, TLE5, NBN, ELOVL2, E2F5, TMEM222, TOLLIP, SAYSD1, C11orf68, FASTK, PHLDA3, IPO13, TATDN1, MYLK, BOP1, CINP, HOXA5, PUS7, GCLM, ASTN1, FBXO22, HBS1L, TMEM53, C1S, SRPX2, FZD7, AARS1, NCDN, TUBB6, TMEM64, AKAP12, EIF4H, ABCB8, NDRG2, CAPN2, DBNDD1, IGDCC4, CNOT12, SELENON, DNAAF5, LMO3, ABHD11, RPP14, MTHFD1, TP53I3, CFAP68, ENDOD1, MANEAL, DOLPP1, SPATS2L, PDCD2, THTPA, KCTD3, GSTK1, DDRGK1, NRCAM, MYC, F3, AHCY, EXT2, FLAD1, GOT2, ERBIN, EFTUD2, RNF187, TLCD1, NUB1, INTS11, PLPBP, PPP2R5D, ZNF358, LRRC14, ARMC10, MAP3K7, TGFB1I1, PLA2G5, EPHB4, ITPKB, DAPK3, IDH2, PARP9, LZTS1, KIF22, ZNF347, SLC10A4, NDRG4, ZNF263, AZIN1, RAB9A, LRP1B, FBXL18, FERMT2, PLPP1, EXT1, B3GAT3, CXXC5, INAFM1, SOX13, POU3F2, DNAAF19, RNF24, DDX31, NDUFV1, ITPKC, ATXN7L2, MCCC1, VPS26B, RUVBL2, CD2BP2, CEP20, TARBP2, GANAB, SHC2, TTYH1, MAN1C1, MRM2, ITGB1BP1, PSRC1, JAKMIP2, TTPAL, RUSC1, ST3GAL4, CALD1, CTDSPL, TSEN34, CDH11, C9orf78, CHPF, NUPR1, SRPRB, HEPACAM, POC1B, FOXRED1, ROM1, FAM234A, OPTN, E4F1, BOC, EFNA5, BICD1, TPM2, AK3, SLC33A1, XPR1, NLN, PAQR4, SATB2, LMAN2L, FAF2, MRPL49, HAS2, POP4, LAMA2, ACD, RETREG1, PCCB, SLC12A4, PDRG1, HABP4, MRPS2, JUN, SDC3, GFUS, TIMP3, SPRED2, PIN1, CHPF2, STOML1, C1orf35, STARD7, KLC2, SLC35A4, ABCB7, GLG1, EGR1, RAB5A, ACAD8, PDLIM5, GTF3C1, MTERF1, URM1, SIAE, YIPF2, LRRFIP2, SYPL1, ERV3-1, BMAL1, SALL1, DECR2, SLC38A5, RNF216, ORC3, ZNRF3, FYN, SSNA1, PCDHGB7, BAD, DDX19A, UMPS, ACHE, MEN1, ADAM15, LHFPL6, EGLN3, PKNOX2, GDI1, SLC25A25, LRWD1, SCMH1, RAB24, MOXD1, TARS1, ILK, CEP164, GOLM1, TUT1, SALL2, PMVK, TENT5A, ELOF1, LYRM2, SLC33A2, FAM120AOS, ERH, HUS1, CHERP, ID4, NUP188, PLOD1, TIMM50, NR2E1, OFD1, CKAP4, SERPINH1, CELSR2, PARP6, PAICS, PDLIM2, ZHX1, SCN8A, TBL2, IFI27L2, NNMT, ABHD4, AGPAT5, SLC16A1, CHURC1, UBQLN2, LRPPRC, HINFP, PILRB, RAB11B, RAB34, TNFRSF12A, NOTCH4, ZKSCAN1, PLS3, WHR1, PLXNA3, RAMP1, RFK, AZGP1, MAOB, VWA5A, CHN1, EPCIP, PLOD2, PREB, VMA21, NOTCH1, ST7, PPP1R11, DFFA, APP, MTSS2, TMED4, CDK16, POLD2, F2R, PCDHB7, ZMIZ2, NOC2L, GBP1, SLC2A1, PTDSS2, SAE1, CD151, YIPF3, EMILIN1, SFRP4, MRPL52, STK25, AIRIM, CLTB, SLC22A17, TMEM242, MAP4, CPNE2, PSMF1, POMZP3, GSTM1, PLP2, PTTG1IP, APLN, EEIG1, SMARCD3, TMEM203, MRPS18A, PSMD13, HYAL2, ITGB4, AP1S2, CPE, NUDT22, STMN3, DROSHA, PLCG1, SNTB2, MBOAT2, NOL10, MRPL18, PRICKLE2, ACYP2, PRORP, FAM181B, ALDH1L1, WDR13, BABAM1, GTF3C5, CD320, GJA1, NOTCH3, CLPB, PHLDB1, TCEA1, DMAP1, PHYHD1, FKBP4, RBMS3, KRI1, ANAPC1, ZNF436, SUPT7L, SYNPO, EIF2B2, DDX56, C11orf96, TNC, MAP2K2, LGALS3BP, UBL4A, ZNRF1, PYGB, POM121, ACOT2, NAP1L4, GIPC1, NRBP2, BBOX1, BCL9, CAPRIN2, PSPH, ACTN1, TAP1, HERPUD2, COL4A2, KXD1, EFEMP2, MANBAL, DLGAP4, BLCAP, CERS1, SLC25A43, UHRF2, GEMIN7, ZNF292, CROT, ATP2B4, POLE4, ASB6, PREPL, PAWR, FOXK1, PTPA, FAIM, DLC1, PNMA1, B4GALT5, RRP36, GPC1, PGM2L1, CYB5B, DBN1, RFXANK, MECOM, HSF1, TRIP10, ID1, MT1X, COXFA4L2, PTX3, MED16, RASA4, TLE1, KCNN3, CHTOP, EHBP1, CYREN, HRH1, HMGCL, ID3, RPE, TMEM223, GPR137, ECE1, HSDL2, EPHA4, DDX1, FBXL7, CRISPLD1, MT1M, ETV4, EIF2AK1, FEM1C, FMN2, NTNG1, AAMP, PEX3, IGSF1, PPP2R5B, ARHGEF10, DNAJC30, FLYWCH2, FASTKD4, CLDN12, TGFB3, SEPTIN8, GAS1, RALBP1, HEBP2, CHPT1, LTBP4, FZD5, CNR1, TBL3, FUZ, SYVN1, TADA3, PTPN12, APLP1, B3GALT6, GOLIM4, NT5E, FHL3, AMOTL2, SMYD5, PCDH1, DLAT, MYO6, TRAPPC2L, GPAA1, CUL1, MAP1LC3A, GOLGA7, TMEM179B, GPR108, SPATA2, SPTLC1, SCG2, RRP9, ITGA2, TMEM141, PDAP1, PRRT3, PNPT1, NUDCD1, TCIM, NUAK2, FMC1-LUC7L2, SND1, HDAC9, PTCD3, MIB2, ZBTB38, NFS1, FANCL, VAPB, MAP1A, PSMC3, FTO, MUS81, KIFC2, TEX264, JAGN1, ZDHHC9, GRIK5, GPI, TWSG1, ARSL, MUC1, PATJ, FAF1, DPH2, CNTNAP1, NME3, OGFOD2, EMP1, CA9, LOXL2, MXRA8, NSUN5, SEC13, MCCC2, PRPF31, UBE2H, ANKS3, PCBP4, PDE4DIP, NR2F1, FADD, STON2, DMAC2L, TFCP2L1, ZNF75A, COPB2, GATAD1, ADAMTS9, TCEA3, CA12, ADAM12, HDHD2, SMOX, MRPS30, LAMB4, R3HCC1, RNF4, FBXO30, RFT1, RBM28, BRD3OS, RASD1, APEX1, MINDY2, HLCS, REEP2, NUBP2, LMCD1, FLNA, EFS, CADM4, COQ8B, FAM3C, MGST1, SLC27A3, BPNT2, KCTD13, ZNF528, ARNT2, QTRT1, CHID1, TRAF3IP2, C1orf21, FIS1, TCAF2, BOD1, TAGLN2, METRN, OSMR, FOXD1, TMEM43, NAXD, GPRIN1, ADGRB3, GNB2, KLHDC8A, ZNF462, SUMF2, ZNF274, WDR12, PRKD1, SURF2, PYGO2, ABCC3, TRIM9, PJA1, COMMD1, GNA12, TMEM120A, NAT14, C1orf226, SOX2, AAGAB, SLC35F2, SPARC, PPIL1, PRKAG1, TGFB2, MRPL28, CNTNAP3B, MCC, WDR18, PLEKHB1, PSME3, PEG10, TRIM47, CHI3L1, COL1A2, SMIM29, ACTR10, SEPHS2, LRRC4B, RNF180, ATP6V1D, LMNA, EEF1E1, HOPX, MUL1, PCSK1N, PEF1, ABCD4, LYNX1, TIMM17B, MICALL2, VIM, PRPF3, TUSC2, PSMG4, GNPNAT1, RAI14, IGFBP7, ZNF415, ECM2, MOSPD3, MECR, H2AC6, RAB13, UBE2M, CARHSP1, ANKRD52, HOXA4, MON1A, MMP25, NUDT9, PPP1R14B, ANTKMT, BCL6, PHKG1, LYPD1, ST6GALNAC6, KDSR, AHCTF1, CTNNA2, WDR74, EXOC4, POLR2H, ME3, SNAPC3, MAZ, LYPLA2, PHKA1, STIP1, ZSCAN18, MRPS34, FRMD3, NFKBIL1, H2BC12, P4HTM, PRKAB2, ASAP2, ZNF300, CAVIN1, UBR7, MSTO1, PRAF2, HILPDA, GPRC5B, ZPR1, SPEG, CIZ1, FAM114A2, ARFIP2, SRXN1, CREB3, PTS, IRF1, METTL17, PTPRF, SRD5A1, WTAP, SEPTIN10, CDC34, INTS9, SLC25A38, TSKU, UBE2J2, SLC5A6, CHST2, ASPH, CDK14, DOLK, HYCC1, ZNHIT2, PRMT7, EIF3B, RGS3, ABCA2, SGCB, ARSJ, PRUNE2, POLR2J3, CFI, ETFB, NELL2, RRN3, MRNIP, CHLSN, CEP41, LRATD1, TEX261, CRB2, TSSC4, FOXO1, SNAP47, PITX1, FAM181A, GPR37, AUTS2, SNRNP200, ACOT8, SPTSSA, RALGDS, STUB1, RNF25, PRSS23, MRPS18B, ZFYVE21, RER1, YRDC, BBS2, MAPK4, CIAO3, CDC16, EEF2KMT, PRR7, NCAM1, DMPK, CDH4, DHODH, PIK3C2A, EFNA1, PRDX6, SLC25A18, EXTL3, MZF1, RFC2, IMPDH2, SLC75A1, HDGF, RYR3, NPAS2, PLCD1, TMEM229A, CLIP1, RNF19A, ITGA7, USP20, SERGEF, RIN1, MED27, ADM, MSRB3, BAALC, EIF4G1, SMYD2, PRDX5, ALG3, GNL1, DAXX, ARAP2, ACTN2, ECHDC2, DARS1, EXD2, PPP2CB, TSHZ2, GOPC, CHI3L2, RNASEH1, CCDC124, IQCN, PRMT5, SYNM, MAK16, RNF220, CAP2, PTPRN, SPHK2, TMEM132A, SNN, PCDHB14, PIP4K2C, CCDC102B, WWTR1, SSR3, LSM2, PARVA, FGF11, HS6ST1, GFM1, DNAJB9, DNAJB1, B3GNT9, PAQR6, TUBE1, CAPRIN1, RSPH3, WLS, IRF2BPL, TIMM29, SEC61A1, ARHGEF12, VCL, QRSL1, LTBP3, MCM3, IFRD1, TWIST1, NR2F6, SFXN5, DNAJA3, CAMTA1, ILKAP, COQ8A, SURF6, PRMT1, ALKBH4, IPO4, CPT1C, TCTA, MRPS12, POLR2E, CLIC4, PPME1, REXO2, TAF13, VMA12, PHPT1, SHB, FAM131A, ARMCX2, CLCF1, CDKN2C, MT1E, TCF3, TMEM138, DIXDC1, LGALS3, CAMK2N1, FNTA, PLEKHA4, SRRT, ANXA1, RRP8, CRELD1, AP1S1, ELN, FAM120B, URB1, MT1F, ARPC5L, PAK4, INTS10, MRPL2, ERI1, PRRX1, VCAM1, NOP16, WWC1, ITM2C, MRTFB, TECPR1, SERPINE2, SHC1, PPP2R2B, COL8A1, ATMIN, GLIS3, TUBG2, ARHGAP5, GNPTG, BBS1, SMUG1, TOR1AIP1, CCN1, FGF1, CEP85L, C1R, PLEKHG1, HEY1, BMPER, EPC2, C5orf63, GBE1, KANK2, PRKRIP1, SSBP2, ZFPL1, TECR, EFR3B, SLC35H1, FAM107A, SNTA1, TTC1, PTPN14, ARFRP1, ECHDC1, BMP1, S1PR1, UCK1, GFPT2, KIAA1191, PJA2, PDLIM7, BMPR1A, ZMYND19, MEPCE, GABBR1, CSTF2, WDR83, RBM7, SLC29A2, ALG1, DCPS, WEE1, DMWD, LAMB1, CYSTM1, ADGRV1, FBLN1, RTL8B, CDKN2A, PYCR2, UBN2, VOPP1, PAM, UBA5, CTDSP2, COA8, LAMA4, SERINC3, SLC48A1, ATP9A, GRB10, ALDH6A1, ARRDC4, DIO2, ZHX3, B4GAT1, MET, MATN2, C6orf89, SHISA5, GALNS, TMEM126B, STT3A, BCL7B, STEAP3, WIZ, CNPY4, SIGMAR1, FBLIM1, ZNF496, C1GALT1, STAMBP, RPP40, FAM174C, SRPX, MRPS10, PDHA1, RAB29, POLE3, FDX2, LARS2, EIF2S1, ZNF385D, CHL1, ENO2, PLOD3, FGF2, ZNF282, GET4, ZNF584, SPIN1, TMEM167A, PCMT1, TAGLN, NUMBL, CASP8AP2, MRPL17, CYTH2, TSPYL4, TJP2, METTL15, TPST1, TXNDC15, AP1M1, NPNT, TNXB, TMEM14A, LSG1, RABL3, TXNL4B, RSPRY1, THBS2, GDPD2, EFNB2, SSBP4, LDOC1, MAP3K6, DAG1, DDR2, TOMM6, CAPN5, ACOT13, NDST1, SDC4, VAT1, TIPARP, ZFHX4, HTRA2, SASH1, SEMA6A, KARS1, SYTL4, COPS7A, DDR1, CARS1, HSPBP1, CRCP, ALDH4A1, CDIPT, MLLT3, LRRN3, UBXN8, DYNLT3, DRAP1, BSG, PCOLCE, AP4M1, MTRES1, GEM, SDHC, PCDHB2, JAM3, MCFD2, PROS1, MMUT, SLC25A23, DNAJA2, CCDC107, SLC6A8, OLFM2, CCM2, LRIG1, YARS1, TMUB1, TMEM208, CCDC85B, LRRC8A, SLC7A11, DCBLD2, PTOV1, RGS17, KCNMB4, BRAT1, SLC38A6, BACE1, ABCF2, GET3, NT5DC3, CDC42EP1, H2AX, USP48, YJU2B, PLEKHA5, CFL2, KAZN, PPP5C, LAMA5, LUC7L, IARS1, CLIP2, SPSB2, FAM3A, POFUT1, LTF, SLC20A2, XPO5, ATF2, GRAMD2B, FXYD1, ELP1, GFAP, C2orf72, YIPF6, EPAS1, RAB23, SSPN, DCTN3, CCDC12, DHPS, WDR45, SLC39A3, C5orf24, PMP22, WASL, WDR73, MFAP3L, GATD1, MOCS1, STAC, THBS3, NMD3, DRC4, DPYSL3, TFPI, CHST3, COL4A5, ITPA, DYRK3, GAS2L1, GBP3, PPP2R1A, CSTF1, SF3A3, NRN1, EDNRB, RASGRP1, TYW1, IGFBP2, ZNF608, NCSTN, KIF5C, FAM20C, IFRD2, ZNF146, LIN37, TANK, CDC25B, PSMA6, SHROOM1, LPP, AOPEP, SLC4A2, RBCK1
Column: ADVS-12-2406624-s002.xlsx-Table_S2-Unnamed_19

Genes (395): ABCC8, ECE1, PIK3R1, ZNF793, ASB3, ERC1, ACYP2, PCDHB5, CDK5RAP3, POGZ, FAM228B, BBS1, ESYT2, CLK2, UNC79, ZDHHC22, LTBP4, HIF3A, PCDHA4, TLE1, TMEM254, EIF1AY, UNKL, PCBP3, PSD2, YAF2, SLC8A3, TXNIP, GPR176, ADHFE1, TBPL1, YPEL3, CCN2, ERRFI1, ANKRD12, CACNA2D1, ROBO1, KCNJ10, SLC25A51, ZNF594, PARVA, SLC1A2, TEAD1, CAMK2G, LRP2BP, TOM1L2, RBM48, ZNF595, SLC25A4, TCIM, MAPK12, MED6, KANSL1, CADPS, PTPRK, VAT1L, TP53INP1, SCG3, ZNF829, PDE4DIP, PBX1, TMEM175, MTARC1, SPON1, TMEM196, TTC19, NIT1, ZNF234, NKAIN3, CRTC1, LIFR, USP47, PURA, CENPT, APC2, DISP3, SYNE2, PDE8B, PDLIM5, C1QL1, SLC16A9, P3H4, GNE, PLEKHA6, CIRBP, TIAM2, PDZRN4, ZBED5, SRSF1, TMSB4Y, BRF1, CHST9, GSG1L, SCARA3, ID1, S100A6, LRIG1, NAV2, CLSTN2, NMT2, SPOCK2, MDP1, PARP3, TSPOAP1, LTBP3, SOX5, FRS2, KDM5D, CADM1, SEMA3D, RRAS2, INA, PRUNE2, ZNF471, TUBGCP6, TEF, ASPH, ANKRD35, PIGG, PLEKHA5, ZNF696, ROM1, LRTOMT, ZNF114, CA8, HAPLN1, MTX3, SPIRE1, SPG7, ZBTB16, GRIK2, ACSL6, PTPRT, PCDHGA11, ACADSB, LAMA5, DOCK3, RNF115, ALDOC, ZNF70, ACD, C17orf75, ZNF483, HEY1, TACR1, PPP2R1A, NR1D1, BMPR2, B3GALNT1, ZNF620, PDK2, DOCK7, LCAT, DNAJC6, AMER3, MYO16, DAPK1, ALPL, RBL2, BAP1, NRSN1, CDON, GABRB3, ADD3, C11orf96, DST, DCAF5, ABHD6, PRRX1, ASH1L, PRKACB, CHGA, ZNF324, ZNF426, TNS1, TBC1D17, CXXC5, INSIG1, VWA5A, PRKAR2B, NLGN4Y, SLC12A4, SLC17A8, PCBD2, GMNN, TMEM179, TRPS1, ID4, ATOSA, RORA, ST8SIA1, LRRC8A, PRKCA, SLC4A8, CPE, PKD1, ST8SIA3, FAIM2, PEA15, LBH, ZNF791, PNMA1, HEPACAM, VIM, ZNF721, CDK5R1, SMARCB1, LDLR, SH3YL1, KAT6B, INSM1, ZHX3, COL11A2, PCDHB2, BBS2, BOC, GFAP, SMAD1, ZFPM2, EFEMP1, SCG2, ID3, TRIM47, ABAT, MAP4, H3C15, GSTT2, KCNN3, MAB21L3, AGT, ZNF576, PRELID3A, RGMA, CRY2, ARHGAP31, MUC20, ZNF423, TSPYL2, PTPRN, ZBTB47, SVOP, TET1, ZBTB20, ARHGEF26, P4HTM, H3C14, PITPNC1, CRTAC1, CACHD1, NRCAM, SPIN1, AFDN, RASD1, NEGR1, PCDHGA10, ANKFN1, ZBTB8A, TXNL4B, PLXNB1, PCDHB9, FBXW4, NDST4, PEX19, SNX21, ZFHX4, BAZ2B, GEMIN8, CIART, GABBR1, ATP1B2, GOLIM4, LUZP2, SLC24A3, ACHE, FAM161B, THBS3, SPARCL1, ZNF445, NALF1, ADAMTS6, CACNG2, YY1AP1, STRIP2, CELF4, ZNRF3, SLC38A3, LIX1, TMEM100, NCOA1, CSRNP3, CC2D2A, GADD45G, GTF2IRD2, BCR, CLU, CD82, AKAP10, CCN1, NOTCH2, TMEM41B, LRRTM2, RIMS2, SPECC1, ATOH8, RAB30, GOLGA8B, DGCR6, TCTN1, GLYCTK, IGSF8, IGSF11, MTMR3, ACOT2, TANC2, PCDHA7, FAM181B, RELN, TSC22D4, GRIA1, NDRG2, FSTL4, CTSF, LRRC37A2, KMT5B, TOX, SORBS1, DGKG, ZNF404, PRTFDC1, FOXRED2, LRP4, WDR6, ADAMTS13, CSPG5, STMN2, SPICE1, ARC, ATG14, RGS11, ATP1A2, IFI6, MSI2, RAB2B, NPTXR, SERPINE2, C14orf132, TASOR, AKAP19, RPRD2, PEBP1, USP9Y, CRYAB, EGFR, ZNF662, ZDHHC11, MBOAT2, METTL25B, NT5DC3, DND1, PCDHA9, NR1D2, RASA4, PAQR6, PTPRM, MT1X, AIF1L, BPTF, SLC39A13, MXI1, KCTD6, CNNM3, ICA1L, PEG10, SAFB2, LRATD2, PROX1, PNPT1, SEC14L2, KCNN2, NR2F1, CHD9, PIGZ, ZCCHC10, IGIP, KRABD1, AGO3, METTL14, GRAMD2B, KIF1B, NDRG4, HEPN1, GFPT2, MYH7, PMM1, TMED1
Column: ADVS-12-2406624-s002.xlsx-Table_S2-Unnamed_20

Paper: PMC11831569 (part 5 of 10)
